Paper: PMC11943345
Gene lists read by software from the paper's tables and supplementary files (Rummagene). Names were converted to human gene symbols, whatever the organism studied; row order is not kept.

Column: ijms-26-02766.nxml-Table_1-Unnamed_0
Genes (5): BCL2L1, CDK5RAP3, FADD, CASP4, HSF1

Column: ijms-26-02766.nxml-Table_1-Apoptosis
Genes (19): TMSB4X, GBA1, SMPD4, INPP5K, BCL10, HDAC2, TRADD, FADD, CD47, WNT5A, HTRA2, AKAP12, YTHDC2, GBP2, NUB1, TP53, ASAH1, EPHB2, CHUK

Column: ijms-26-02766.nxml-Table_1-Necrosis
Genes (10): MAP2K4, TOP2B, CASP4, ERCC1, HMGA2, ZNF277, HMGA1, TP53, SMC5, MME

Column: ijms-26-02766.nxml-Table_1-Senescence
Genes (22): ATG2A, UFM1, FUNDC2, FOXK1, RAB8A, TRIM23, ATP6V1E1, MET, ACBD5, TP53, CHMP1B, BNIP3, WDR45B, HGS, RAB5A, SPTLC2, ATP6V1C1, LGALS8, CHMP4A, VPS37C, ARFIP2, ATM

Column: ijms-26-02766.nxml-Table_1-Autophagy
Genes (21): SNX18, MARK2, SCOC, VTI1A, WDR81, SVIP, RMC1, EXOC7, TP53, ATP6V0A1, PIP4K2C, RNF213, MTMR14, WDFY3, MTCL1, FKBP8, HTRA2, SPG11, PIK3C3, SNF8, ATP6V1D

Column: ijms-26-02766.nxml-Table_1-Unnamed_5
Genes (19): FYCO1, EPHB2, GBA1, SH3BP4, CHMP3, ATM, TIGAR, WNK1, ATG16L1, CALCOCO2, EHMT2, MAPK15, WDR45, CDK5, TRIM21, VPS4B, SETD2, ATG5, MLST8

Column: ijms-26-02766.nxml-Table_2-Unnamed_0
Genes (34): SMARCC2, TAOK3, TOM1L2, HSF1, CDK5RAP3, ANAPC13, ATM, RAD51, NLE1, VPS4B, POLE, TELO2, RIOK2, SYF2, C9orf78, PIAS1, TUBGCP2, UBE2E2, TIPIN, EHMT2, WNK1, ANKRD17, SMC5, MAPK15, KIF3B, CDK5, XRCC3, CENPS, WNT5A, CHMP3, CIT, SPIRE1, TRIM21, BABAM2

Column: ijms-26-02766.nxml-Table_2-Cell_Cycle
Genes (36): CTDP1, CDC73, TOP3A, UBE2A, HTRA2, MAD1L1, CCNH, NBN, GSPT1, RAD23A, SRPK2, MYO16, CDC34, MLH1, CCNA2, GIGYF2, SACK1D, TK1, GINS1, TP53, DLG1, CLASP2, IK, APPL2, TOP2B, KANK2, PLK1, CKS1B, FOSL1, DTX3L, YTHDC2, KIF14, LCMT1, CDC20, SMC2, CUL3

Column: ijms-26-02766.nxml-Table_2-DNA_Repair
Genes (29): CBX8, MCRS1, BABAM2, SETD2, RAD51, PPP4R2, TERF2IP, SPIRE1, POLD3, SENP3, SUPT20H, SUPT7L, WRAP53, TOP2B, HPF1, PNKP, TADA3, MORF4L2, POLE2, TIGAR, ATM, HMGA2, APLF, DTX3L, YY1, TP53, NSD2, SMARCC2, HDAC3

Column: ijms-26-02766.nxml-Table_2-Cell_Motility
Genes (15): HSF1, STARD13, WASL, POLE, ADCY3, MIA3, HDAC2, ZMYND8, SYNJ2BP, RABGEF1, GNA13, STK26, RAP2B, NEURL1, ENG

Column: ijms-26-02766.nxml-Table_2-Wound_Healing
Genes (26): RAB27A, GNA13, SLC7A11, FERMT3, VKORC1, HPSE, GPX1, FUNDC2, RAP2B, ARHGAP35, CHMP1B, PAPSS2, VAV2, YAP1, CHMP4A, HPS6, METAP1, MAPK15, WNT5A, AJUBA, F11R, ITGA5, CLASP2, AK3, MIA3, CHMP3
